Paper: PMC10336167
Gene lists read by software from the paper's tables and supplementary files (Rummagene). Names were converted to human gene symbols, whatever the organism studied; row order is not kept.

Column: mmc1.pdf-14-Unnamed_0
Caption: carcinoma (LIHC), esophageal carcinoma (ESCA), skin cutaneous melanoma (SKCM), and sarcoma (SARC) (Figure 1C, **Table S4**)  Document S1. Figures S1–S3, Tables S1 and S2
Genes (24): YY1 PCNA PARG OGG1 POLR3C RPS27A APEX1 POLR2H ERCC5 ACTR5 H2AX HROB POLE3 RFC2 INO80 POLR2D RFC3 PPIE GTF2H3 SUMO3 ERCC4 POT1 ISY1 MSH3

Column: mmc1.pdf-14-Unnamed_3
Caption: carcinoma (LIHC), esophageal carcinoma (ESCA), skin cutaneous melanoma (SKCM), and sarcoma (SARC) (Figure 1C, **Table S4**)  Document S1. Figures S1–S3, Tables S1 and S2
Genes (12): UBC FEN1 POLE3 NFRKB ERCC2 RPA2 PURB POLD3 CHD1L RPA1 XPA POLD2

Column: mmc1.pdf-16-DDB2_ELL
Caption: carcinoma (LIHC), esophageal carcinoma (ESCA), skin cutaneous melanoma (SKCM), and sarcoma (SARC) (Figure 1C, **Table S4**)  Document S1. Figures S1–S3, Tables S1 and S2
Genes (13): PCBP2 RAD23B POLR2F SUMO1 RAD51D HNRNPA2B1 XPA GTF2H4 INO80C RECQL4 POLR2B UBC SETMAR

Column: mmc1.pdf-16-ERCC2_ERCC3
Caption: carcinoma (LIHC), esophageal carcinoma (ESCA), skin cutaneous melanoma (SKCM), and sarcoma (SARC) (Figure 1C, **Table S4**)  Document S1. Figures S1–S3, Tables S1 and S2
Genes (15): HMGB2 SUMO3 ZNF830 POU4F1 SMARCAL1 HMGN1 RPS27A RAD51AP2 MAPT RPA4 INO80E RADX POLR2D GTF2H2 POLR2H

Column: mmc1.pdf-16-ERCC4
Caption: carcinoma (LIHC), esophageal carcinoma (ESCA), skin cutaneous melanoma (SKCM), and sarcoma (SARC) (Figure 1C, **Table S4**)  Document S1. Figures S1–S3, Tables S1 and S2
Genes (9): INO80 ISY1 HSPD1 STN1 RBBP8 TCEA1 MLH1 USP45 RTF1

Column: mmc5.xlsx-Overall-pathways; mmc5.xlsx-MSS_MSI-L-pathways; mmc5.xlsx-MSI-H-pathways
Caption: pathway ssGSEA score was significantly positively correlated with ln(IC50) for chemotherapeutic drugs (Figure 4A, **Table S6**)  Table S6. Table of the outcome of the analysis of the correlation between DDR pathway ssGSEA scores and ln(IC50) values of DNA damage response-related chemotherapeutic agents in the overall, MSS/MSI-L, and MSI-H CRC cohort from the TCGA, related to Figure 4
Genes (5): NR1H2 MRC1 DDR1 SSB HR
